Paper: PMC6379850
Source: Rummagene, which extracts columns of genes from supplementary tables. Genes are given as human symbols even where the study used another organism, and not in the table's order.

Column: PD2019-6078251.nxml--Upregulated_DEGs
Caption: DElncRNAs (LINC00302 and LINC00328) and 5 downregulated DElncRNAs (FAM215A, MCF2L-AS1, NOP14-AS1, PART1, and XIST). **Table 1**  The top ten up- and downregulated DEGs between Parkinson's disease and healthy controlsDEGsDLG1PURGHLA-DQB1PDE6DABCD2ATP8A1ZFAND1IFI27SDHAF3PTPN20
Genes (10): DCT, DDX3Y, EMP1, GLRA3, GPR68, KRT20, MAGEA2B, PCDH7, PRKAG2, RPS4Y1

Column: PD2019-6078251.nxml--Unnamed_3
Genes (10): ABCD2, ATP8A1, DLG1, HLA-DQB1, IFI27, PDE6D, PTPN20, PURG, SDHAF3, ZFAND1
